Paper: PMC9860022
Gene lists read by software from the paper's tables and supplementary files (Rummagene). Names were converted to human gene symbols, whatever the organism studied; row order is not kept.

Column: 43856_2023_237_MOESM7_ESM.xlsx-Sheet1-Supplementary_Data_5_numerical_results_allowing_for_the_reproduction_of_Figure_2b
Caption: samples, respectively. See ‘Statistical analysis’ in Methods for further details and Supplementary Data 4, **5**  Supplementary Data 5
Genes (17): FCRLB RENBP VWF TGFA FASLG CCN1 CTSV THBS2 FURIN TNFRSF19 ERBB2 VEGFA NT5E TLR3 MUC16 CEACAM5 HGF

Column: 43856_2023_237_MOESM7_ESM.xlsx-Sheet1-Unnamed_4
Caption: samples, respectively. See ‘Statistical analysis’ in Methods for further details and Supplementary Data 4, **5**  Supplementary Data 5
Genes (17): MUC16 FURIN CCN1 CEACAM5 TLR3 TNFRSF19 FCRLB THBS2 TGFA RENBP ERBB4 VEGFA HGF NT5E VWF FASLG ERBB2

Column: 43856_2023_237_MOESM7_ESM.xlsx-Sheet1-Unnamed_8
Caption: samples, respectively. See ‘Statistical analysis’ in Methods for further details and Supplementary Data 4, **5**  Supplementary Data 5
Genes (17): CEACAM5 VWF FCRLB VEGFA MUC16 HGF ERBB4 TGFA FURIN THBS2 ANXA1 TLR3 FASLG CCN1 RENBP ERBB2 NT5E

Column: 43856_2023_237_MOESM7_ESM.xlsx-Sheet1-Unnamed_12; 43856_2023_237_MOESM7_ESM.xlsx-Sheet1-Unnamed_16
Caption: samples, respectively. See ‘Statistical analysis’ in Methods for further details and Supplementary Data 4, **5**  Supplementary Data 5
Genes (19): MUC16 ERBB2 VWF VEGFA CTSV HGF FASLG CCN1 FURIN TNFRSF19 RENBP FCRLB ERBB4 NT5E TGFA TLR3 ANXA1 THBS2 CEACAM5

Column: 43856_2023_237_MOESM6_ESM.xlsx-Sheet1-Unnamed_2; 43856_2023_237_MOESM6_ESM.xlsx-Sheet1-Unnamed_6; 43856_2023_237_MOESM6_ESM.xlsx-Sheet1-Unnamed_10; 43856_2023_237_MOESM6_ESM.xlsx-Sheet1-Unnamed_14; 43856_2023_237_MOESM6_ESM.xlsx-Sheet1-Unnamed_18
Caption: clinical covariates presented in this figure were selected when training/optimizing the ensemble approach with 0-**4**  Supplementary Data 4
Genes (97): SMAD5 CTSV LY9 ERBB3 KLK13 CEACAM5 FADD CD160 FASLG GZMB TGFA CEACAM1 MDK ABL1 VIM ADAM8 NT5E RSPO3 RET TNFRSF6B KLK11 LYN CDKN1A CA9 SDC1 TXLNA MIA SCAMP3 TGFBR2 HGF FOLR1 FURIN VWF S100A11 TNFSF13 ADAMTS15 CPE KLK8 S100A4 SPARC PPY XPNPEP2 SEZ6L THBS2 CRNN EGF TNFRSF19 GAL TFPI2 MUC16 AR IGF1R CXCL17 ICOSLG TNFSF10 CD27 EPHA2 FLT4 ITGB5 ITGAV FGFBP1 KDR IL6 TLR3 WIF1 DLL1 ANXA1 NECTIN4 ERBB4 TNFRSF4 ESM1 ERBB2 GZMH RENBP LYPD3 MICA IFNGR1 IL6ST CD70 TCL1A GPC1 CCN1 VEGFA MSLN CD207 MICB KITLG KLK14 GPNMB FCRLB PODXL WFDC2 CXCL13 FOLR3 CD48 CCN4 METAP2
